Paper: PMC11799402
Source: Rummagene, which extracts columns of genes from supplementary tables. Genes are given as human symbols even where the study used another organism, and not in the table's order.

Column: MUS-71-442-s001.docx-0-LGMD_subtype
Genes (5): CRPPA, DNAJB6, DYSF, FKRP, SGCG
